Source: Rummagene, which extracts columns of genes from supplementary tables. Genes are given as human symbols even where the study used another organism, and not in the table's order.

Genes (7): FAN1, RPS20, PTPN12, BUB3, FANCM, BUB1, TP53
Column: v1.xml-Table_1-Unnamed_0

Paper: PMC5860724
